Paper: PMC13689626
Source: Rummagene, which extracts columns of genes from supplementary tables. Genes are given as human symbols even where the study used another organism, and not in the table's order.

Column: v1.xml-Table_1-Primer
Genes (10): IL6, VWF, ACE2, CUL5, NOS2, ROCK1, NOS3, ICAM1, CD80, CXCL8

Column: v1.xml-Table_2-Gene_symbol
Genes (6): NPR1, PEAR1, ALPL, S1PR1, PROX1, ARHGEF2

Column: v1.xml-Table_3-gene
Genes (10): GLO1, GNB1, GPX1, PRDX6, HINT1, ARL6IP5, PGK1, HMGB1, S100A10, SOD1

Column: v1.xml-Table_4-Gene
Genes (9): MMP10, HMGB1, CYP1B1, S100A10, PRDX4, GPX1, PGK1, ABCG2, PRDX6
